Paper: PMC9886283 (part 86 of 238)
Gene lists read by software from the paper's tables and supplementary files (Rummagene). Names were converted to human gene symbols, whatever the organism studied; row order is not kept.

Column: Table1.XLSX-target_module_dn_symbol-Unnamed_35
Caption: Click here for additional data file
Genes (2303): AAR2 AARS1 AARSD1 ABCB6 ABCD1 ABCF3 ABHD10 ABL1 ACACA ACACB ACADVL ACD ACKR4 ACLY ACOT13 ACOT9 ACP3 ACP6 ACSL6 ACSS3 ACTN4 ACTR6 ACTR8 ACVR1 ADA ADAM10 ADAMTSL2 ADAMTSL4 ADCY7 ADGRA2 ADGRE5 ADGRG1 ADGRL4 ADH5 ADIRF ADM ADNP2 ADO ADRA2C ADSL AFG2B AFG3L2 AGA AGAP2 AGGF1 AGT AGTR1 AIDA AIMP1 AIMP2 AIRIM AK1 AKAP11 AKAP13 AKAP7 AKIRIN1 AKR7A2 ALAD ALAS1 ALDH18A1 ALDH3A1 ALDH3B1 ALDH4A1 ALDH5A1 ALDH6A1 ALDOA ALG13 ALG3 ALG6 ALG8 ALOX15B AMD1 AMDHD2 AMIGO2 AMOTL2 ANAPC1 ANAPC15 ANGPT2 ANGPTL4 ANK3 ANKEF1 ANKH ANKMY2 ANKRD10 ANO2 ANO3 ANP32A ANP32B ANTKMT ANXA1 ANXA2 ANXA3 ANXA7 AOC2 AOPEP AP1B1 AP1M2 AP2B1 AP2M1 AP4E1 AP5Z1 APAF1 APBB1 APBB3 APEH APEX1 APIP APLNR APLP1 APOBR APOL2 APP APPBP2 APRT AQP9 ARAF ARC ARF3 ARF4 ARF6 ARHGAP17 ARHGAP19 ARHGAP25 ARHGAP35 ARHGAP5 ARHGDIB ARHGEF15 ARHGEF17 ARHGEF2 ARHGEF6 ARID3A ARID4B ARK2N ARL15 ARL3 ARL4A ARL4C ARL6IP1 ARL6IP4 ARL6IP5 ARMC8 ARMC9 ARMCX1 ARMCX2 ARPC1B ARPC4 ARPC5 ARPP19 ARSB ASB9 ASCC3 ASF1B ASH2L ASIC3 ASNS ASPHD1 ATAD2 ATAD3A ATF1 ATF4 ATF5 ATF6 ATF7IP2 ATG2A ATMIN ATOSB ATP10B ATP11B ATP13A1 ATP13A2 ATP1B1 ATP2B2 ATP5F1A ATP5F1D ATP5F1E ATP5MC1 ATP5MC2 ATP5PF ATP6V0A2 ATP6V0B ATP6V0E1 ATP6V0E2 ATP6V1B2 ATP6V1C1 ATP6V1D ATP6V1E1 ATPAF2 ATRAID AURKA AURKAIP1 AURKB AUTS2 AVL9 AVPR1A AXL B4GALNT1 B4GAT1 BABAM2 BACH2 BAD BAG3 BASP1 BAX BAZ1A BBS9 BCAR3 BCAS3 BCL2L1 BCL7B BCLAF1 BDH1 BECN1 BET1L BEX1 BEX4 BHLHE41 BICC1 BICD1 BIN1 BIRC5 BLCAP BLMH BLTP2 BLVRA BNIP3L BOP1 BPHL BRCA1 BRD3 BRINP1 BRINP3 BRMS1 BRPF1 BRWD1 BUB1 BUB3 BUD23 BZW1 C11orf24 C12orf43 C14orf93 C1GALT1C1 C1QB C1R C1orf21 C2 C21orf91 C2CD2 C2CD3 C2CD5 C2orf68 C2orf72 C4BPA C8orf33 CA14 CA2 CA4 CA5B CAAP1 CAB39L CACNA1C CACNA1G CACNA1H CACNA1I CACNG3 CACYBP CALM3 CALR CALU CAMK1G CAMSAP2 CAND1 CANT1 CAPN2 CAPNS1 CAPRIN1 CARD10 CARS2 CASD1 CASP1 CASP5 CAST CAT CAV1 CBLL1 CBS CBX3 CBX5 CBY1 CCDC121 CCDC181 CCDC85B CCDC86 CCDC88A CCDC92 CCN2 CCNA2 CCNB1 CCNB1IP1 CCNB2 CCND1 CCND3 CCNH CCNT1 CCRL2 CCT4 CCT5 CCT6A CCT7 CCT8 CD151 CD164 CD180 CD33 CD34 CD3E CD81 CD83 CD9 CDC20 CDC23 CDC25B CDC42SE1 CDCA3 CDCA4 CDCA8 CDH10 CDH19 CDH2 CDIP1 CDK1 CDK19 CDK2AP1 CDK4 CDK7 CDK9 CDKL3 CDKN1A CDKN3 CDT1 CEBPZ CELSR2 CEND1 CENPA CENPB CENPM CENPU CEP164 CEP55 CETN3 CFAP410 CFB CGREF1 CHAC1 CHAF1B CHD3 CHEK2 CHERP CHGA CHIC2 CHKB CHM CHMP1A CHMP4A CHP2 CHPF CHST1 CIAO2B CIAPIN1 CINP CIRBP CKAP4 CKS1B CKS2 CLCF1 CLCN7 CLDN8 CLIC1 CLIC4 CLINT1 CLIP2 CLN6 CLSTN1 CLTB CLTC CMA1 CMC2 CNDP2 CNGA1 CNIH3 CNNM1 CNP CNR2 CNTLN CNTN2 CNTNAP2 COA1 COA3 COG4 COL15A1 COL1A2 COL6A1 COL8A2 COLQ COMMD4 COMP COPA COPB2 COPG1 COPS6 COPZ1 COQ2 COQ3 COQ4 COTL1 COX6B1 COX8A CPD CPE CPLANE1 CPM CPNE3 CPNE7 CPSF1 CPSF6 CRBN CREB3L2 CRELD2 CRH CRHR1 CRIP2 CRISPLD2 CRK CRKL CRTAP CRYBG2 CRYZ CSE1L CSF1R CSK CSRNP2 CSRP1 CSTPP1 CTCF CTDNEP1 CTNNBIP1 CTNND1 CTPS1 CTPS2 CTRL CTSD CTSE CTSL CTSO CUBN CUL1 CWC25 CXCL3 CXCL5 CXCL9 CYB5R4 CYCS CYP11A1 CYP3A4 CYP46A1 CYP7B1 CYTH1 CYTH4 DACH1 DAD1 DAG1 DAGLA DAPK2 DAPP1 DBI DBP DBR1 DCAF17 DCAF4 DCAF8 DCLK2 DCN DCPS DCTD DCTN1 DCX DCXR DDAH1 DDB2 DDIT3 DDIT4 DDX11 DDX23 DECR1 DEDD DEK DENND1B DENND2D DENND4B DENND4C DEPP1 DERA DEXI DFFA DFFB DGKD DGUOK DHCR24 DHCR7 DHRS1 DHX15 DHX16 DHX57 DHX58 DIAPH1 DICER1 DIDO1 DIP2A DIPK1A DLC1 DLD DLGAP1 DLGAP5 DLK1 DLST DLX5 DMPK DMXL1 DNAAF11 DNAAF2 DNAI7 DNAJA3 DNAJB6 DNAJC10 DNAJC16 DNAJC28 DNAJC4 DNAJC8 DNAJC9 DNASE1L3 DNMT1 DNMT3A DNMT3B DOC2A DOCK5 DOCK6 DOLK DPEP2 DPF2 DPY19L1 DPYSL2 DRAP1 DRC3 DRG2 DRICH1 DSE DSN1 DSP DTL DTX3 DUOX1 DUSP11 DUSP14 DUSP3 DUSP6 DUT DYM DYNC1I2 DYNC2I1 DYNLRB1 DYRK1A E2F4 E4F1 EBLN2 EBNA1BP2 EBP ECE1 ECHS1 ECI2 EDEM2 EDF1 EDIL3 EED EEF1A2 EEF1AKMT3 EEF1D EFCAB14 EGFL6 EHD2 EHMT2 EIF2AK3 EIF2B3 EIF2D EIF2S2 EIF3E EIF3J EIF4A1 EIF4EBP1 EIF4H EIF5 EIF5A2 EIF6 EIPR1 ELAVL2 ELMO2 ELN ELOA ELOVL6 ELP1 EMC1 EMC9 EML3 ENDOD1 ENDOG ENOPH1 ENOSF1 ENTR1 ENTREP3 EPB41L2 EPB41L4A EPHB1 EPHX1 EPN3 EPRS1 ERBB2 ERBB3 ERC2 ERCC8 ERF ERG28 ERH ERICH1 ERN1 ERO1A ERO1B ERP29 ESM1 ESPL1 ETFB ETS1 ETV7 EVI2A EXOSC4 EXOSC8 EXOSC9 EXT1 EXTL3 EZH1 EZH2 FAAP100 FABP4 FABP5 FAM120A FAM131A FAM149A FAM162A FAM216A FAM222B FANCE FANCL FASTK FASTKD2 FASTKD3 FASTKD4 FASTKD5 FAT1 FBP1 FBXL14 FBXL15 FBXO2 FBXO21 FBXO40 FBXO5 FBXO7 FDFT1 FDXR FECH FEM1B FEN1 FERMT2 FEZ2 FEZF2 FGF12 FGFR2 FH FHL1 FHL2 FHOD1 FIG4 FILIP1L FJX1 FKBP11 FKBP1A FKBP3 FKBP4 FKTN FLAD1 FLCN FLOT2 FLT1 FMO4 FN1 FOSL2 FOXJ3 FOXL2 FOXM1 FOXO1 FOXO3 FOXO4 FPGT FRG1 FRK FRMPD1 FRMPD4 FTL FTSJ1 FUBP1 FUS FUT1 FXR1 FXR2 FYN FZD4 FZD9 G3BP1 G3BP2 G6PC3 GAA GAB1 GABARAPL2 GABRA3 GABRA5 GABRG2 GABRG3 GAD2 GADD45A GAGE1 GAL3ST4 GALE GALNT11 GALNT6 GAMT GATB GATD3 GBP1 GCLC GDAP2 GDF10 GDF15 GDPD3 GEMIN6 GET1 GFAP GFPT1 GFPT2 GFUS GGA3 GGCT GGNBP2 GINS2 GJA1 GJA5 GJB3 GLB1 GLOD4 GLRX GLRX2 GLS2 GLT8D1 GLTP GLUD2 GLYAT GM2A GNA11 GNAI2 GNAI3 GNAS GNAZ GNB1 GNB5 GNL3L GNLY GNPDA1 GOLGA4 GOLPH3 GOSR2 GPAA1 GPALPP1 GPC4 GPC5 GPD1L GPLD1 GPR135 GPR137 GPR153 GPR63 GPRC5C GRAP GRB7 GRIK1 GRIK4 GRK2 GRK5 GRN GRP GRPEL1 GRSF1 GRWD1 GSPT1 GSS GSTA3 GSTZ1 GTF2A2 GTF2E1 GTF2E2 GTF3C3 GTPBP2 GTPBP8 GUK1 GZMA GZMM H1-3 H2AC13 H2AC18 H2AC6 H2AJ H2AX H2AZ1 H2BC12 H2BC21 H6PD HACD1 HADH HADHA HAPLN2 HAS1 HAT1 HAUS4 HBP1 HDAC1 HDAC2 HDAC5 HDAC6 HDDC2 HDHD3 HDLBP HEATR6 HECTD4 HEMK2 HEXA HGH1 HIF1A HIP1 HIP1R HIPK2 HIVEP1 HJURP HK1 HK2 HK3 HLA-C HLA-DQA1 HLA-DQB2 HLTF HMG20B HMGCR HMGCS1 HMGXB3 HMMR HNRNPA1 HNRNPF HNRNPH1 HNRNPH3 HOXA6 HP1BP3 HPGDS HPSE HRC HRH3 HS1BP3 HSD17B10 HSD17B11 HSD17B14 HSF1 HSP90AA1 HSPA1A HSPA1L HSPA5 HSPA6 HSPB1 HSPB3 HSPD1 HSPE1 HTATSF1 HYI IARS2 IBTK ICAM3 ICAM5 ICMT IDH3A IDI1 IDO1 IDUA IER2 IER3 IFITM3 IFNAR1 IFNAR2 IFNGR1 IFRD2 IFT25 IFT57 IGF2BP2 IGFBP2 IGFBP6 IGHMBP2 IKZF2 IL10 IL17RB IL18R1 IL18RAP IL1B IL27RA IL36R IL36RN ILK ILRUN IMP3 IMP4 IMPA2 IMPDH2 INHBA INPP5E INPP5K INTS14 INTS8 INTS9 IQCE IQGAP1 IQSEC3 IRF1 IRF2BP1 IRF6 IRF9 ISCU ISG20 IST1 ITFG1 ITGAE ITGB1 ITGB1BP1 ITGB1BP2 ITGB3 ITGB3BP ITGB5 ITPKB ITPKC ITPR3 IVD IVNS1ABP JADE1 JMJD4 JMJD6 JPH2 JUN JUNB KANK3 KANSL1L KAT7 KAZALD1 KCND1 KCNIP2 KCNJ2 KCNJ3 KCNJ4 KCNK10 KCNK2 KCNK3 KCNMB2 KCNMB3 KCNN3 KCNN4 KCTD3 KDELR2 KDELR3 KDM1A KDSR KHDRBS1 KHSRP KIAA0319 KIAA0930 KIDINS220 KIF13B KIF14 KIF15 KIF20A KIF23 KIF2C KIF3C KIFBP KIFC1 KLF7 KLF8 KLHL22 KLHL25 KLHL26 KLHL29 KNL1 KNOP1 KNTC1 KPNA2 KPNB1 KREMEN2 KRT10 KRT18 KRT23 KRT32 KRT7 KRT76 KRT9 KTN1 KYAT3 L3MBTL1 LAIR1 LAMC1 LAMC3 LAMP1 LANCL1 LAPTM5 LARS2 LASP1 LATS1 LAX1 LBR LCOR LDHA LDHB LGALS3BP LGALS4 LGI1 LGMN LHCGR LHFPL2 LIFR LIG1 LIMS2 LIPA LMAN2 LMAN2L LMBR1L LMBRD1 LMNB1 LNPEP LPAR3 LPAR6 LRCH4 LRFN3 LRIG2 LRP10 LRPAP1 LRRC15 LRRC20 LRRC41 LRRC42 LRRC59 LRRC8B LSM2 LSM3 LSM4 LSM5 LTBR LUC7L2 LUM LY6G6C LYL1 LYPLA1 LYRM1 LYRM2 LZTR1 MACIR MAD2L1 MAD2L1BP MAGED1 MAGEF1 MAGEL2 MAGI2 MAGOH MAGOHB MALT1 MAN2B1 MANBA MAP2K2 MAP3K11 MAP4K3 MAP7D3 MAPK7 MAPK8IP1 MAPKAPK2 MAPRE2 MARCKS MAST4 MAT2A MAU2 MAZ MBP MBTD1 MCFD2 MCM10 MCM2 MCM3 MCM6 MCTP2 MCUB MDH2 ME1 ME2 MEAK7 MECP2 MECR MED13L MED25 MED8 MEGF8 MEIS2 MELK MEST MET METRN METTL13 METTL18 METTL25B METTL9 MFGE8 MFN2 MGLL MGST2 MIA3 MICAL1 MICAL3 MIER2 MIF MIIP MIPEP MIS18A MKI67 MKRN2 MLEC MLF1 MLXIP MMACHC MMP17 MMP19 MMP2 MMP24 MMP28 MMP9 MMS19 MOB3B MON1B MOSPD1 MPG MPHOSPH8 MPPED1 MPRIP MPST MPV17 MPZL1 MRE11 MRM2 MRPL11 MRPL12 MRPL15 MRPL19 MRPL2 MRPL24 MRPL33 MRPL42 MRPS12 MRPS16 MRPS2 MRPS28 MRPS30 MRPS33 MRPS7 MRTFA MRTO4 MSH6 MSMO1 MSRB2 MST1R MT1M MT1X MT2A MTCH2 MTCL1 MTERF3 MTERF4 MTFR1 MTG1 MTHFD1 MTHFD2 MTIF2 MTM1 MTMR2 MTO1 MTREX MTSS1 MVK MXD3 MXD4 MYBBP1A MYBL2 MYCBP MYCT1 MYL9 MYO15B MYO16 MYO5A MZB1 N4BP2L1 N4BP3 NAA10 NAA50 NACA NACAD NAGA NALF1 NASP NAV2 NBL1 NBN NCALD NCAPG2 NCAPH NCDN NCF4 NCKIPSD NCOA2 NCOR2 NDC1 NDC80 NDN NDNF NDOR1 NDST3 NDUFA6 NDUFA8 NDUFA9 NDUFAF1 NDUFAF3 NDUFB1 NDUFB3 NDUFB7 NDUFC1 NDUFS4 NEB NEDD9 NEIL3 NEK2 NET1 NETO2 NEU1 NFE2L2 NFIC NFKBIA NFKBIE NFKBIL1 NFU1 NFYB NFYC NGFR NHERF1 NHLH1 NHP2 NIPSNAP1 NIT1 NIT2 NLGN4Y NMB NME4 NMRK1 NMT1 NNT NOCT NOL12 NOL6 NOLC1 NONO NOP16 NOP2 NOP53 NOSIP NOVA2 NPDC1 NPEPL1 NPEPPS NPHP4 NPL NPLOC4 NPM1 NPM3 NPY1R NR1H3 NR2F6 NR3C1 NR3C2 NR4A2 NR4A3 NR5A2 NRAS NRDE2 NRXN2 NSD2 NSD3 NSL1 NSUN3 NT5DC2 NUBP2 NUCB1 NUCKS1 NUDC NUDCD3 NUDT1 NUMA1 NUP107 NUP133 NUP155 NUP160 NUP54 NUP62 NUP85 NUP88 NUP93 NUP98 NVL NXF1 NXPH4 OBSL1 ODC1 OGDH OLFM1 OPCML OPN3 OPTN OR12D2 OR12D3 ORMDL2 OSTF1 OXA1L OXLD1 P2RY1 P3H2 PA2G4 PACC1 PACS2 PAF1 PAFAH1B1 PAFAH1B3 PAICS PAK3 PAK4 PAPOLG PAPSS2 PARG PARP1 PARP12 PARP2 PATJ PATZ1 PAX5 PBK PBLD PBX2 PCBD1 PCCB PCDH1 PCDH17 PCDHA9 PCLAF PCNA PCNP PCNX4 PCTP PCYOX1 PCYOX1L PCYT1B PCYT2 PDCD1LG2 PDCD5 PDE1A PDE5A PDE6B PDE7B PDGFA PDGFB PDGFRB PDGFRL PDHX PDK3 PDPN PDPR PDS5A PDSS1 PDXK PDZD7 PDZRN4 PEA15 PEG10 PEX12 PEX3 PFKFB3 PFKFB4 PFKL PFKM PFKP PFN1 PGAM1 PGAP1 PGM1 PGM5 PGPEP1 PGRMC1 PHB1 PHC1 PHC3 PHF21A PHF8 PHGDH PHKB PHLPP2 PHYHIP PICK1 PIERCE1 PIGF PIGK PIK3C2B PIK3C3 PIK3CA PIK3R4 PINK1 PIP4K2B PISD PITPNB PITPNM1 PITX2 PKM PKMYT1 PKN1 PKP4 PLA1A PLA2G15 PLA2G4A PLAAT3 PLAG1 PLAGL2 PLAU PLCG1 PLCH2 PLCL2 PLEC PLEKHB2 PLEKHM1 PLIN2 PLK1 PLK3 PLK4 PLN PLOD2 PLS1 PLSCR1 PLTP PLXNB2 PLXND1 PMAIP1 PMF1 PML PMM2 PMPCB PNKP PNMA2 PNP PNRC1 POF1B POFUT1 POLB POLDIP3 POLE2 POLE3 POLL POLR1E POLR2C POLR2D POLR2F POLR2I POLR2K POLR2L POLR3D POLR3K POLRMT POMP POP4 POP5 POPDC2 POU2F1 PPFIBP1 PPIA PPIB PPIH PPM1A PPOX PPP1CC PPP1R37 PPP1R3A PPP1R8 PPP1R9A PPP2R1A PPP2R2A PPP2R2B PPP2R3C PPP2R5A PPP2R5E PPP6R2 PPRC1 PPT1 PRAF2 PRC1 PRDM1 PRDX4 PRDX6 PRELID3A PREP PRG4 PRKACA PRKG1 PRKRA PRMT1 PRMT3 PROCR PRORP PROS1 PRPF19 PRPF39 PRPF4 PRPF8 PRPS1 PRPS2 PRPSAP1 PRRC2B PRRC2C PRSS23 PRSS53 PRUNE1 PRUNE2 PSG2 PSIP1 PSKH1 PSMA7 PSMB4 PSMB5 PSMB7 PSMB8 PSMC1 PSMC3IP PSMC4 PSMD13 PSMD4 PSMD8 PSMD9 PSME1 PSME4 PSMG1 PSMG2 PSTPIP1 PSTPIP2 PTBP3 PTEN PTGIS PTK2 PTK2B PTK7 PTMS PTP4A2 PTPN12 PTPN13 PTPN4 PTPN7 PTPN9 PTPRB PTPRCAP PTPRF PTPRK PTTG1 PUF60 PUS1 PUS7L PWP1 PXDC1 PXMP2 PXN PYCARD PYCR1 PYGB PYGL PYGM QKI QSER1 R3HCC1L RAB11A RAB11B RAB11FIP5 RAB1A RAB20 RAB26 RAB38 RAB3A RAB5IF RABAC1 RABEP2 RAD51C RAD54L RAI14 RALA RALB RALGDS RALGPS1 RALY RAMP3 RAN RANBP1 RANBP10 RAP1GAP RAP1GDS1 RASAL2 RASGRP3 RASL12 RB1 RBCK1 RBM15 RBM15B RBM25 RBM28 RBM3 RBM34 RBM42 RBM5 RBM8A RCBTB2 RCN1 RCOR1 RECQL RECQL4 REPIN1 RER1 RETREG2 RFC1 RFC2 RFC4 RFC5 RFK RGCC RGL2 RGN RGS13 RGS4 RHBDD3 RHBDF1 RHEB RHOA RHOB RHOF RIC3 RIMS2 RLN2 RMC1 RMDN3 RNASE6 RNASEH1 RNF122 RNF125 RNF130 RNF187 RNF208 RNF31 RNF39 RNF4 RNFT2 RNH1 RNPS1 ROBO3 ROR2 RPA1 RPIA RPL11 RPL13A RPL14 RPL15 RPL22 RPL23A RPL24 RPL27 RPL27A RPL28 RPL3 RPL31 RPL37A RPL7A RPN1 RPP30 RPP38 RPP40 RPRD1A RPS12 RPS15A RPS19 RPS23 RPS27 RPS27A RPS27L RPS3A RPS4Y1 RPS6 RPS6KA1 RPS6KA6 RPS7 RPS9 RPSA RRAD RRAGA RRAGC RRAGD RRM1 RRM2 RRP1 RRP1B RRP7A RRP8 RSAD1 RSBN1 RTCB RTN2 RTN3 RUVBL2 RWDD2B S100A13 S100A6 S1PR4 S1PR5 SAC3D1 SACS SAMD4B SAMM50 SARDH SBNO1 SBNO2 SC5D SCAPER SCARB1 SCARF1 SCCPDH SCGB1D2 SCMH1 SCN2B SCN3B SCN4A SCN7A SCNM1 SCNN1A SCRN3 SDC1 SDF2 SDHB SEC11A SEC61A1 SECISBP2L SEL1L SELENOT SEMA3G SEMA4D SEMA4G SENP7 SEPHS1 SERINC1 SERINC3 SERPINB1 SERPINE2 SETD1B SH2B1 SH3BGRL SH3BP2 SH3BP4 SH3GLB1 SH3PXD2A SHB SHLD2 SHMT1 SHOC2 SHTN1 SIGIRR SIGMAR1 SIM1 SIN3B SINHCAF SIRT2 SIX1 SKIC3 SKIC8 SKP1 SLAMF1 SLAMF7 SLC12A5 SLC12A6 SLC13A3 SLC14A2 SLC15A3 SLC16A4 SLC19A1 SLC22A3 SLC22A5 SLC25A1 SLC25A10 SLC25A11 SLC25A13 SLC25A15 SLC25A32 SLC25A38 SLC25A4 SLC25A46 SLC28A3 SLC2A11 SLC2A5 SLC2A8 SLC30A9 SLC35B1 SLC35D2 SLC35E2B SLC37A1 SLC37A4 SLC38A2 SLC44A4 SLC4A3 SLC6A6 SLC6A9 SLC7A1 SLC7A5 SLC7A7 SLC8A1 SLCO4A1 SLF2 SLIRP SLPI SMAD5 SMAP1 SMARCA5 SMARCC1 SMARCD1 SMC2 SMC3 SMC4 SMC6 SMG5 SMNDC1 SMTN SMUG1 SMYD5 SNAPC3 SND1 SNPH SNRK SNRNP25 SNRNP70 SNRPA SNRPD1 SNRPD3 SNRPE SNRPF SNRPN SNW1 SNX17 SNX27 SNX6 SOD1 SORD SOS1 SOWAHC SOX15 SP140L SP3 SPAG5 SPAG7 SPARCL1 SPATA20 SPCS1 SPCS3 SPDL1 SPEG SPG21 SPI1 SPINT1 SPOCK1 SPON2 SPR SPRYD7 SPSB3 SPTBN1 SPTBN5 SQSTM1 SREBF2 SRI SRM SRP54 SRPRB SRPX SRRM1 SRSF3 SRSF5 SRSF7 SS18L2 SSNA1 SSR1 SSX2IP ST18 ST3GAL2 ST8SIA1 ST8SIA5 STAB1 STAG1 STARD7 STEEP1 STK17B STK26 STK3 STK4 STMN1 STMN3 STON1 STRN STUB1 STX4 STX8 STXBP1 SUB1 SUCLG2 SUGCT SULF1 SUMO3 SUN2 SUPT20H SUPT6H SUPT7L SUPV3L1 SURF2 SUSD5 SUV39H1 SUZ12 SV2A SYNGR1 SYNRG SYPL1 SYT5 TAB2 TACC3 TAF1 TAF12 TAF1B TAF1C TAF9B TAGLN2 TALDO1 TAOK2 TARS1 TARS2 TASOR TATDN2 TBC1D15 TBC1D16 TBC1D2 TBC1D22A TBCB TBCC TBL1XR1 TBL3 TBP TBR1 TBX5 TBX6 TCEAL2 TCEAL4 TCERG1 TCF3 TCN1 TCP1 TDP1 TDRKH TENT4A TENT5A TEP1 TERF1 TES TESK1 TEX10 TFAP2A TFDP1 TFDP2 TFF3 TGIF2 THAP1 THAP11 THAP12 THNSL2 THOC7 TICAM1 TIMM13 TIMM17A TIMM17B TIMM23 TINF2 TIPARP TIPIN TJP1 TLCD3A TLE1 TLK1 TLR3 TM2D3 TM4SF5 TM9SF2 TM9SF3 TMBIM4 TMCO1 TMED10 TMED2 TMED3 TMEM106C TMEM109 TMEM11 TMEM115 TMEM121 TMEM147 TMEM14A TMEM151B TMEM158 TMEM161A TMEM168 TMEM183A TMEM185B TMEM33 TMEM35A TMEM43 TMEM50A TMEM53 TMEM59 TMEM97 TMF1 TMOD3 TMPO TMSB10 TMT1A TMUB2 TMX1 TNFAIP6 TNFRSF10B TNFRSF11A TNFRSF21 TNFSF15 TNIP1 TNNI3 TNNI3K TNS4 TOMM34 TOMM70 TOP1 TOP2A TOR1A TP53 TP53BP1 TP53I3 TP73 TPGS2 TPI1 TPM1 TPT1 TRAFD1 TRAIP TRAK2 TRAPPC10 TRAPPC13 TRAPPC3 TRAPPC6A TRIB1 TRIB3 TRIM21 TRIM28 TRIM32 TRIM45 TRIM46 TRIP12 TRIP13 TRMT1L TRMT2A TRMT61A TRO TRPC4 TRPC6 TRPV4 TSC22D2 TSC22D4 TSKS TSKU TSLIG3A TSNAX TSNAXIP1 TSPAN14 TSPAN3 TSPAN31 TSPAN4 TSPO TSPYL4 TTC19 TTC23 TTC3 TTC31 TTC33 TTC39A TTF2 TTLL3 TUBA1A TUBA1B TUBB TUBB2B TUBB3 TUBB4B TUBB6 TUBG1 TUBGCP3 TUFM TULP4 TUSC2 TWF2 TXLNG TXN TXNDC9 TXNL4A TXNRD1 TYMS TYRO3 U2AF2 U2SURP UBE2C UBE2D1 UBE2E1 UBE2G1 UBE2M UBE2N UBE2S UBE2Z UBE3C UBE4B UBR2 UBR7 UCHL3 UCN UFM1 UMPS UNC119B UNG UPF3A UPF3B UQCR10 UQCRC1 URB1 USF2 USP1 USP22 USP34 USP48 USP7 USP8 UST UTP3 UTP6 VAMP1 VAPB VAT1 VCAN VCL VCP VDAC1 VDAC2 VEGFA VGF VGLL4 VIPAS39 VPS13C VPS28 VPS35 VRK1 VSIG4 VWA5A WAPL WARS1 WASHC4 WBP1L WDFY3 WDHD1 WDR12 WDR43 WDR55 WDR6 WDR73 WDR82 WEE1 WFDC1 WFS1 WHR1 WIPI1 WNT6 XBP1 XCL1 XPNPEP3 XPO1 XPO4 XPO6 XPO7 XRCC5 YBX3 YIF1A YIPF6 YJU2 YME1L1 YTHDF1 YTHDF2 YTHDF3 YWHAB YWHAQ YY1 ZBBX ZBTB22 ZBTB40 ZBTB48 ZC3H13 ZC3H4 ZCCHC10 ZDHHC13 ZDHHC17 ZDHHC24 ZDHHC6 ZDHHC7 ZFAND1 ZFP2 ZFP36 ZFP36L1 ZFP36L2 ZFYVE9 ZIC1 ZKSCAN4 ZMIZ2 ZMPSTE24 ZMYM3 ZMYND10 ZNF106 ZNF132 ZNF146 ZNF154 ZNF174 ZNF202 ZNF22 ZNF222 ZNF225 ZNF264 ZNF277 ZNF280D ZNF282 ZNF343 ZNF35 ZNF350 ZNF354A ZNF394 ZNF395 ZNF440 ZNF442 ZNF484 ZNF500 ZNF550 ZNF557 ZNF593 ZNF629 ZNF654 ZNF669 ZNF7 ZNF787 ZNF804A ZNHIT3 ZSCAN18 ZSCAN32 ZSCAN9 ZSWIM1 ZW10 ZWILCH ZWINT ZYX ZZEF1 ZZZ3

Column: Table1.XLSX-target_module_dn_symbol-Unnamed_36
Caption: Click here for additional data file
Genes (2278): A2M A4GALT AAK1 AAMDC ABCA3 ABCA7 ABCB7 ABCB9 ABCC1 ABCE1 ABCF1 ABCF3 ABCG1 ABHD10 ABHD18 ABHD2 ABITRAM ABT1 ACACA ACAD10 ACD ACE ACLY ACO1 ACO2 ACOT7 ACOT9 ACSL4 ACTB ACTC1 ACTN1 ACTN3 ACTR1B ACVRL1 ADAM10 ADAM11 ADAMTS6 ADAMTSL4 ADCY3 ADCY7 ADGRA3 ADGRE5 ADH5 ADI1 ADIPOR1 ADM ADRA2C ADTRP AFF1 AFF4 AFG3L2 AFTPH AGAP1 AGFG2 AGO1 AGPAT4 AGRN AHNAK2 AHSA1 AIMP2 AIRIM AK1 AK2 AKAP11 AKAP13 AKAP7 AKR1B1 AKR7A2 AKT1 AKTIP ALAS1 ALDH1A1 ALDH3B1 ALDH7A1 ALDH8A1 ALDH9A1 ALDOA ALDOC ALG3 ALOX5 ALPK3 ALPL AMIGO2 AMPD2 AMPH ANAPC5 ANGEL1 ANGEL2 ANGPT2 ANGPTL2 ANGPTL4 ANKHD1 ANKRD11 ANKRD26 ANP32B ANP32E ANXA4 ANXA7 AP2B1 AP4E1 AP4S1 APBB1 APMAP APOBR APOM APRT AQP5 AQP7 ARAP1 ARF1 ARF3 ARF5 ARFGEF2 ARFIP2 ARG2 ARHGAP1 ARHGAP11A ARHGAP15 ARHGAP19 ARHGAP25 ARHGAP32 ARHGAP35 ARHGEF2 ARIH1 ARL2 ARL2BP ARL4C ARL6IP1 ARL6IP4 ARL6IP5 ARL8B ARMC6 ARMCX3 ARMH3 ARNT2 ARPC1B ARPC5L ARPP19 ARSA ARSB ARVCF ASB1 ASCC1 ASCC3 ASF1B ASH2L ASIC3 ASNS ASTN2 ATF1 ATF3 ATF4 ATF5 ATF6 ATF6B ATG13 ATG5 ATMIN ATOSB ATP10D ATP11A ATP13A1 ATP13A2 ATP1A1 ATP1A2 ATP1B1 ATP2B1 ATP5F1A ATP5F1E ATP5MC1 ATP5MC2 ATP5MC3 ATP5ME ATP6AP1 ATP6AP2 ATP6V0B ATP6V0E2 ATP6V1A ATP6V1C1 ATP7A ATP7B ATR AUP1 AURKA AURKAIP1 AZGP1 B3GALT2 B4GALT3 B4GAT1 B9D1 BABAM1 BACH1 BAD BAG3 BAG5 BAK1 BANF1 BANP BASP1 BATF3 BAZ2B BBOF1 BBX BCCIP BCKDK BCL11A BCL2L11 BCL2L14 BCL7A BCL7B BCLAF1 BDH2 BECN1 BET1 BIN1 BIRC5 BLCAP BLK BLTP1 BMPR2 BNIP3 BNIP3L BOP1 BPNT2 BRCA1 BRCA2 BRD3 BRD8 BRIX1 BRPF1 BST2 BTBD2 BTG2 BTN3A2 BTRC BUB1 BUB1B BYSL BZW1 C11orf24 C1QA C1orf159 C2CD5 C4BPA C8orf33 CA4 CA9 CAB39 CACNA1C CACNA1I CACNB2 CACNB3 CACNG4 CACTIN CAD CADPS2 CALCRL CALD1 CALU CALY CAMK1D CAMLG CAMSAP2 CAMTA2 CANT1 CAP1 CAPN15 CAPNS1 CAPRIN2 CAPZA2 CAPZB CARD9 CARTPT CASC3 CASP1 CASP10 CASP5 CASP7 CASQ1 CAST CAVIN3 CBFA2T3 CBFB CBR3 CBX5 CBX7 CCDC134 CCDC28A CCDC28B CCDC57 CCDC68 CCDC69 CCDC81 CCDC85B CCDC86 CCDC90B CCDC92 CCL11 CCL22 CCL4 CCN5 CCNA2 CCNB1 CCNB2 CCND1 CCNF CCNG2 CCNH CCP110 CCRL2 CCS CCT4 CCT6B CCT7 CD151 CD163 CD164 CD226 CD320 CD3E CD58 CD59 CD68 CD81 CD9 CDADC1 CDC16 CDC20 CDC25A CDC25B CDC27 CDC42EP3 CDC5L CDCA3 CDCA4 CDCA8 CDH13 CDH6 CDIP1 CDK1 CDK18 CDK2AP1 CDK3 CDK4 CDK7 CDK9 CDKN2AIP CDKN3 CEBPB CELSR2 CEMIP2 CENPA CENPC CENPM CENPN CENPQ CEP162 CEP350 CEP43 CEP55 CERK CES2 CETN3 CHAC1 CHAD CHAF1B CHD5 CHD9 CHERP CHGA CHKA CHMP4A CHMP7 CHORDC1 CHST11 CHSY1 CIAPIN1 CIDEA CINP CIRBP CIRSR CISD1 CKAP2 CKAP5 CKMT2 CKS1B CLASP2 CLCN3 CLDN10 CLDN8 CLEC1A CLEC2D CLEC4A CLIC4 CLIP3 CLN8 CLOCK CLPTM1 CLSTN1 CLTB CLTC CMA1 CMC2 CNDP2 CNIH4 CNKSR1 CNNM1 CNNM4 CNOT9 CNTN2 COA1 COASY COG4 COG7 COIL COL1A2 COL4A4 COL4A5 COL6A2 COL8A2 COPS3 COPS4 COPS6 COPS7B COPZ1 COPZ2 COQ6 CORO1A CORT COTL1 COX15 COX17 COX5A COX6B1 COX7C COX8A CPE CPEB1 CPLANE1 CPLX2 CPNE1 CPNE7 CPSF1 CPSF6 CRABP2 CREB3L1 CREB3L2 CREBBP CREG1 CRISP2 CRISPLD2 CROCC CRTAP CRY1 CRYZ CRYZL1 CSE1L CSK CSNK1A1 CSNK2A2 CSRNP2 CSRP1 CST3 CSTF1 CTCF CTLA4 CTNND1 CTPS1 CTSA CTSB CTSG CTSH CTSL CTSO CTSS CUEDC2 CWC25 CX3CR1 CXCL9 CXCR4 CXXC4 CYBB CYC1 CYCS CYLD CYP2D6 CYREN CYTIP DAAM2 DAB2 DAG1 DAGLA DAP3 DARS1 DCAF4 DCAF6 DCBLD2 DCHS1 DCK DCPS DCTD DCTN2 DCTN3 DCTN4 DCXR DDAH1 DDB2 DDHD2 DDIT4 DDO DDOST DDT DDX24 DDX25 DDX31 DDX39A DDX42 DDX50 DECR1 DEF6 DENND1A DENND5A DENND6B DEPDC5 DEPP1 DESI2 DFFA DGCR2 DGKZ DHRS7B DHX15 DHX8 DIPK1A DIPK2B DIRAS2 DKC1 DLD DLGAP5 DLL3 DNA2 DNAAF2 DNAH17 DNAI4 DNAJA1 DNAJB5 DNAJC17 DNAJC2 DNAJC28 DNAJC4 DNAJC9 DNM1 DNM1L DNMBP DNMT3A DNPEP DNTTIP2 DOC2A DOCK1 DOCK3 DONSON DPH2 DPH5 DPM2 DPP6 DPY19L1 DPY19L4 DPYSL2 DRAP1 DRC11 DTL DUS2 DUS4L DUSP11 DUSP12 DUSP14 DUSP3 DUSP4 DYNC2LI1 DYNLL1 DYRK2 EAF2 EAPP EBNA1BP2 ECHDC3 ECHS1 ECI1 ECI2 ECT2 EDA EDAR EDF1 EDN1 EEF1A1 EEF1E1 EEIG1 EFEMP1 EFNA1 EFNB1 EFR3B EGFR EHBP1 EIF2S1 EIF3B EIF3F EIF4A1 EIF4A2 EIF4EBP1 EIF4ENIF1 EIF4G2 EIF5 ELAC2 ELAVL1 ELAVL2 ELF4 ELOVL1 ELOVL2 ELOVL4 ELP1 EMC6 EMD EML1 EMP3 ENDOU ENO1 ENOPH1 ENPP1 ENTPD1 ENTPD6 EPB41L2 EPB41L5 EPHA2 EPHA5 EPHB6 EPHX2 EPRS1 ERBB2 ERBB3 ERG28 ERH ERLIN1 ERO1A ERP29 ESD ETFB ETFDH ETNK1 ETV6 EXOC5 EXOSC2 EXOSC4 EXOSC7 EXOSC8 EXPH5 EXT1 EZH1 EZH2 FAAH FABP5 FADS1 FADS3 FAH FAM114A1 FAM117A FAM216A FAM3A FAM3C FAM50A FAM50B FBLN5 FBXL12 FBXL6 FBXO21 FBXO38 FBXO42 FBXO46 FBXO9 FBXW4 FCGR2A FCGR2B FCMR FCRL2 FDFT1 FDPS FEN1 FFAR3 FGF7 FGR FH FHL2 FKBP1A FKBP3 FKBP4 FKBP9 FKRP FLII FLOT1 FLRT3 FMO4 FN1 FNDC3B FOSL1 FOXA1 FOXD2 FOXF2 FOXI1 FOXJ3 FOXM1 FOXN3 FOXRED2 FPGT FRG1 FRS2 FRS3 FTL FTSJ3 G3BP2 GAA GABPB1 GABRA5 GABRB3 GABRE GABRG2 GABRG3 GABRP GAD1 GADD45A GAL3ST1 GALNT6 GAR1 GAS2L1 GASK1B GBP2 GBX2 GCDH GCK GCLM GDAP1L1 GDAP2 GDF15 GEMIN4 GET1 GFER GFRA2 GFUS GGA1 GGCT GIGYF2 GIMAP4 GINS2 GINS4 GJA1 GJA5 GLB1 GLRX2 GLRX5 GLT8D2 GLTP GMDS GNA13 GNAI2 GNAL GNAS GNAZ GNB1 GNE GNPDA1 GOLT1B GON4L GOT2 GPAA1 GPATCH2L GPM6B GPN3 GPR107 GPR157 GPR22 GPR39 GPRC5B GPS1 GRAP GRB7 GREM1 GRHL2 GRHPR GRIK1 GRIK4 GRK4 GRM5 GRP GRSF1 GRWD1 GSDMB GSE1 GSN GSPT2 GSS GSTA1 GSTM2 GTF2A2 GTF2E1 GTF2H5 GTF3A GTF3C4 GTPBP3 GTPBP4 GTPBP8 GTSE1 GULP1 GYG1 GZMK GZMM H2AZ1 H2BC11 H2BC12 HADHA HAT1 HAUS4 HBP1 HDAC11 HDAC2 HDAC5 HEATR3 HECA HEMK1 HES2 HEXA HGF HGS HIC1 HIC2 HIGD2A HIRA HJURP HK1 HLA-B HLA-C HLA-DQB2 HLTF HLX HMGB2 HMGCS1 HMGN2 HMGXB3 HMOX2 HNRNPA1 HNRNPA3 HNRNPD HNRNPF HNRNPH3 HNRNPM HNRNPU HOOK1 HOXA10 HOXB2 HPD HPGDS HPN HPRT1 HRK HSD17B10 HSD17B11 HSD17B14 HSD17B6 HSF1 HSP90AA1 HSP90AB1 HSPA4 HSPA8 HSPA9 HSPB1 HSPB8 HSPD1 HTATSF1 HTT HYAL2 HYAL3 IARS2 ICA1 ICAM5 ICE2 ICMT IDH1 IDS IDUA IER3 IFI35 IFNAR1 IFRD2 IFT27 IFT52 IFT57 IGF1R IGFBP2 IGFBP3 IGFBP6 IKBKB IKZF2 IL10RA IL11 IL11RA IL13RA2 IL17RB IL1RAPL1 IL21R IL36R IL36RN ILK IMP3 IMPDH2 INPP1 INSM1 IPCEF1 IPO13 IPPK IQCK IQGAP2 IQSEC3 IRF3 IRF6 ISOC2 IST1 ITFG1 ITGA2 ITGAE ITGB5 ITGB8 ITIH3 ITPA ITPKB ITPKC ITPR3 JAG1 JCAD JHY JMJD6 JOSD1 JPH2 JPT1 KANSL1L KAT6A KATNIP KCNB1 KCND1 KCND2 KCNH2 KCNIP2 KCNJ2 KCNJ9 KCNK15 KCNMB2 KCNMB3 KCNMB4 KCNQ2 KDELR1 KDELR2 KDM4B KDM7A KEAP1 KHDC4 KHDRBS1 KHSRP KIAA0513 KIAA0586 KIF11 KIF17 KIF18A KIF18B KIF20A KIF20B KIF2C KIFAP3 KLF13 KLF3 KLF7 KLHDC2 KLHL20 KLHL22 KLHL24 KLHL36 KLK12 KLKB1 KLRB1 KMO KMT5B KNOP1 KNTC1 KPNA2 KPNA4 KRR1 KRT10 KRT16 KRT32 KRT37 KRT76 L3MBTL1 LACTB2 LAD1 LAGE3 LAIR1 LAMB2 LAMP2 LAMP5 LAPTM5 LARGE1 LARP7 LBH LCK LDB3 LDHB LGALS1 LGMN LGR4 LIAS LIG1 LIG4 LIMA1 LIMCH1 LIN37 LIN7B LMNB2 LPAR6 LPP LRIG2 LRPAP1 LRRC42 LRRC59 LRRC8B LRRK1 LRRTM4 LSM2 LSM3 LSM4 LSM5 LSM6 LST1 LUZP1 LYPLA1 MACO1 MAD2L1 MALT1 MAMLD1 MAP2K2 MAP2K3 MAP2K7 MAP3K1 MAP3K11 MAP3K12 MAP3K13 MAP3K4 MAP4 MAP4K2 MAP4K3 MAPK1 MAPK13 MAPK6 MAPK7 MAPK8IP1 MAPK8IP2 MAPRE3 MARCKSL1 MARK1 MARK4 MAVS MBOAT7 MBTD1 MBTPS1 MC4R MCFD2 MCM10 MCM2 MCM3 MCM3AP MCM5 MCM6 MCM9 MCUR1 MDH1 ME1 ME2 MECR MED12 MED13L MED17 MED8 MED9 MEGF6 MEIS2 MELK MEPCE MEST METRN METTL1 METTL17 METTL22 MEX3D MFAP1 MFAP2 MFF MGA MGAT4B MGAT4C MGLL MGST2 MIA3 MID2 MIF MIS18A MKNK1 MKS1 MLEC MLLT11 MLLT3 MLST8 MMP27 MMP28 MNS1 MOBP MOCS1 MOG MON2 MORC3 MPC2 MPDU1 MPG MPPED1 MPPED2 MPRIP MPZL1 MRC2 MRPL12 MRPL17 MRPL19 MRPL20 MRPL23 MRPL24 MRPL28 MRPL3 MRPL33 MRPL42 MRPL58 MRPS16 MRPS30 MRPS34 MRPS7 MRTFB MRTO4 MST1 MT1E MT1X MTERF3 MTG1 MTHFD1 MTHFD2 MTHFD2L MTHFS MTMR2 MTMR4 MTOR MTREX MTUS1 MUTYH MXRA7 MYC MYCBP MYCT1 MYH14 MYL4 MYL9 MYLIP MYO15B MYO19 MYO1D MYO5C MYOF MZT2A N4BP3 NAAA NACAD NAGK NAP1L1 NAP1L2 NASP NAT9 NBN NCAPD2 NCAPD3 NCAPG NCAPH NCAPH2 NCDN NCF2 NCF4 NCK2 NCOA2 NCOA4 NCR3 NDC1 NDC80 NDEL1 NDOR1 NDRG1 NDUFA9 NDUFAB1 NDUFAF1 NDUFB3 NDUFB8 NDUFC1 NDUFS3 NDUFV1 NEB NEDD4 NEK11 NELFA NENF NET1 NETO2 NEUROD2 NFE2L3 NFIC NFKB1 NFKBIA NFKBIB NFKBIL1 NFU1 NHERF1 NHLH1 NHLH2 NHLRC2 NID1 NIN NIPSNAP1 NISCH NIT1 NIT2 NKG7 NKIRAS2 NKX3-1 NLE1 NLGN4Y NME6 NMI NNAT NOCT NOL11 NOLC1 NONO NOP10 NOP16 NOP56 NOTCH2 NOTCH4 NPC1 NPDC1 NPEPL1 NPM1 NPM3 NPR1 NPRL2 NPRL3 NPTX2 NQO1 NR1H3 NR2F6 NR6A1 NRBF2 NRDC NRIP1 NRN1 NRP2 NSL1 NSUN6 NT5C NT5DC2 NT5M NTAN1 NTF3 NUCB2 NUCKS1 NUDCD3 NUDT1 NUDT13 NUDT6 NUP107 NUP155 NUP210 NUP58 NUP62 NUP85 NUP88 NUP93 NUSAP1 NVL NXN NXT1 OARD1 OAT OAZ2 OCEL1 OGFOD3 OGG1 OPLAH OR12D2 ORAI2 ORC1 ORMDL2 OSBPL10 OSGIN2 OTUB1 OVOL2 OXA1L OXLD1 OXSR1 P2RY2 P4HA2 P4HB PABPC1 PABPC4 PACC1 PADI2 PAF1 PAFAH1B3 PAICS PAIP1 PAK4 PALB2 PALLD PALM PAOX PAQR4 PARL PARN PARP4 PARP8 PAXBP1 PBK PBX1 PCCB PCLAF PCLO PCM1 PCMT1 PCMTD2 PCNA PCSK1 PCYT1A PDCD1LG2 PDCD2 PDCD6 PDE5A PDE6B PDE7B PDGFB PDGFD PDGFRB PDHB PDHX PDK2 PDLIM3 PDPR PDS5A PDSS1 PDZD2 PDZD7 PEBP1 PEF1 PEG10 PERP PEX3 PEX5L PEX7 PFDN2 PFKL PFN1 PGAM1 PGD PGLS PGM1 PGM5 PGRMC1 PHACTR2 PHB1 PHB2 PHC2 PHF1 PHGDH PHIP PHKB PI4K2A PIAS4 PIEZO1 PIGC PIGO PIGV PIK3CA PIN1 PIP4K2B PKD1 PKM PKMYT1 PKN1 PKP2 PLA2G15 PLA2G4A PLAA PLAUR PLEKHA1 PLEKHA4 PLEKHA5 PLEKHH3 PLEKHJ1 PLEKHM1 PLEKHO2 PLGRKT PLK1 PLN PLOD3 PLSCR4 PLXNA2 PLXNA3 PMEPA1 PML PMPCA PMPCB PMVK PNMA1 PNMA2 PNMT PNOC PNP PNPLA4 PODXL POLD2 POLDIP2 POLDIP3 POLE3 POLL POLR1E POLR2F POLR2G POLR2I POLR3C POLR3K POLRMT POP1 POP4 PPARA PPCDC PPCS PPDPF PPIE PPIH PPM1A PPM1H PPP1CC PPP1R12B PPP1R16B PPP1R8 PPP1R9A PPP2CB PPP2R2A PPP2R3C PRC1 PRDM10 PRDM13 PRDX1 PRDX3 PREP PRIM2 PRKAB2 PRKACA PRKAG1 PRKCD PRKCI PRKG1 PRMT1 PRMT5 PRMT7 PROM1 PRPF18 PRPF4 PRPS1 PRR7 PRRC2A PRRX1 PRSS16 PRSS23 PRUNE2 PSMA3 PSMA5 PSMA6 PSMA7 PSMB1 PSMB3 PSMB5 PSMB8 PSMB9 PSMC1 PSMC3 PSMC4 PSMD11 PSMD2 PSMD3 PSMD4 PSMD7 PSMD9 PSME1 PSME3 PSMF1 PSMG2 PSPH PTBP1 PTBP3 PTER PTGES3 PTGFR PTK7 PTP4A2 PTPN1 PTPN12 PTPN18 PTPN22 PTPRD PTPRK PTPRN PTPRR PTTG1 PUF60 PUM3 PURA PWP1 PXDN PXMP2 PXN PYCR1 RAB11B RAB13 RAB1B RAB27B RAB36 RAB3GAP1 RAB40C RAB4A RAC1 RAC3 RACGAP1 RACK1 RAD50 RAD51AP1 RAD51C RAD51D RAD54B RAD54L RAE1 RALGAPA1 RALGPS2 RAMP2 RAN RANBP1 RANBP17 RAP1A RAP2B RAPGEF5 RAPGEFL1 RARRES2 RASA1 RASA2 RBL2 RBM10 RBM15 RBM23 RBM25 RBM47 RCBTB1 RCBTB2 RCN1 RECK RECQL REEP4 REEP5 RENBP RERGL RETREG3 RFC3 RFNG RFTN1 RFWD3 RFX2 RFX3 RGCC RGL1 RGS17 RGS3 RGS9 RHBDD3 RHBDL1 RHEB RHOA RHOBTB1 RHOT2 RIMS3 RINT1 RIOX2 RIPK2 RND3 RNF126 RNF130 RNF138 RNF170 RNF19A RNF2 RNF216 RNF34 RNF4 RNF8 RNH1 RNMT RNPS1 ROBO4 ROCK2 ROR2 RORC RPA1 RPA2 RPA3 RPAP2 RPE RPH3AL RPIA RPL13 RPL14 RPL26L1 RPL28 RPL30 RPL31 RPL32 RPL35 RPL35A RPL36 RPL36AL RPL41 RPL5 RPN1 RPP40 RPS12 RPS13 RPS15A RPS16 RPS19 RPS2 RPS27 RPS27A RPS29 RPS3A RPS4X RPS4Y1 RPS5 RPS6KA1 RPS6KA6 RPS9 RPSA RRAD RRAGA RRAGC RRM1 RRP1B RRS1 RSAD1 RSRC1 RTCB RTL8A RTN2 RTRAF RUNX1 RUNX2 RUVBL1 RUVBL2 RWDD1 RWDD2A RXYLT1 RYR2 S100A4 S100A5 S100A6 SAC3D1 SACM1L SACS SAE1 SALL2 SAMSN1 SAP18 SAP30 SAR1A SASH3 SAV1 SBF1 SBNO2 SCAMP2 SCAMP3 SCARB1 SCARF1 SCCPDH SCGB1D2 SCML2 SCN1B SCN2B SCN4A SCNN1B SCP2 SCYL2 SDC1 SDC4 SDF4 SDHB SDR39U1 SEC13 SEC14L1 SEC23IP SECISBP2 SEH1L SELENOT SELENOW SELPLG SEMA3B SENP6 SERINC3 SERPINA5 SERPINB6 SERPING1 SESN1 SETDB1 SETMAR SFPQ SFSWAP SFT2D2 SGCA SGCB SGPL1 SH2D1A SH2D3A SH3BP4 SHB SHFL SHLD2 SHMT1 SHOC2 SIAH2 SIGLEC7 SIGLEC8 SIGLEC9 SINHCAF SIPA1 SIRPA SIRT5 SKIC2 SKIC8 SKP1 SKP2 SLAMF8 SLC11A2 SLC12A5 SLC16A2 SLC1A1 SLC1A2 SLC1A5 SLC22A17 SLC24A1 SLC25A11 SLC25A13 SLC25A14 SLC25A15 SLC25A17 SLC25A20 SLC25A3 SLC25A32 SLC25A36 SLC25A5 SLC25A6 SLC26A2 SLC27A5 SLC2A4RG SLC2A5 SLC35B1 SLC37A4 SLC43A3 SLC4A2 SLC4A3 SLC52A1 SLC67A2 SLC6A12 SLC7A5 SLC7A6 SLC9A1 SLCO3A1 SLCO4A1 SLCO4C1 SLIRP SLITRK5 SLK SLTM SMAD2 SMAD7 SMARCC1 SMARCD2 SMC2 SMC4 SMG5 SMPDL3B SMS SMUG1 SMURF1 SNAPC1 SNAPC5 SNRPC SNRPD1 SNRPE SNRPF SNRPG SNRPN SNTB1 SNUPN SNX17 SNX24 SNX6 SORBS3 SOS1 SOSTDC1 SOX4 SOX5 SP1 SP140 SPAG7 SPATA20 SPDEF SPDL1 SPOCK2 SPON2 SPRED2 SPRYD7 SPSB1 SPSB3 SPTAN1 SPTLC2 SQLE SQSTM1 SRGAP2 SRGAP3 SRM SRPK1 SRPRB SRPX2 SRRT SRSF3 SRSF7 SSB SSBP1 SSBP2 SSR4 SSRP1 ST13 ST3GAL4 ST6GALNAC4 ST8SIA3 STAG2 STAG3 STAM2 STARD5 STAT1 STAT6 STC2 STEEP1 STK16 STK17B STK25 STK4 STMN1 STOML2 STS STUB1 STX2 STX4 STXBP1 STXBP3 STYK1 SUB1 SUGCT SULT1B1 SUPT16H SUPT20H SUPV3L1 SUV39H1 SVIL SYMPK SYNCRIP SYNPO SYNRG SYPL1 SYT13 SYT17 SZT2 TACC3 TAF1 TAF2 TAF4B TAF6L TAGLN3 TALDO1 TANK TAP1 TAPBP TARBP1 TARBP2 TARS1 TASOR TATDN2 TAX1BP3 TBC1D22A TBC1D4 TBC1D5 TBCB TBCC TBCD TBKBP1 TBL2 TBPL1 TBX19 TBX21 TCAF1 TCEA1 TCEA2 TCEAL2 TCEAL4 TCF7 TCIRG1 TCN1 TDG TDP1 TDRKH TECPR2 TECR TEDC2 TEFM TENM3 TENT4A TEP1 TERF2IP TES TESC TESK1 TESK2 TEX10 TFB2M TFDP1 TGFBR2 THADA THAP11 THAP12 THAP3 THG1L THNSL2 THOC1 THUMPD1 TIA1 TIAL1 TIMELESS TIMM13 TIMM23 TIMM9 TIMP2 TIPARP TJAP1 TJP1 TKT TLE1 TLE2 TLK1 TLK2 TLR2 TM4SF5 TM6SF1 TM9SF2 TMBIM6 TMC5 TMCC2 TMCO1 TMED1 TMED10 TMED2 TMED3 TMED5 TMEFF1 TMEM100 TMEM106B TMEM106C TMEM109 TMEM11 TMEM14A TMEM164 TMEM176A TMEM176B TMEM187 TMEM208 TMEM230 TMEM254 TMEM260 TMEM38B TMEM39A TMEM40 TMEM50A TMEM74B TMEM80 TMEM97 TMPO TMPRSS4 TMUB2 TMX1 TMX2 TNFAIP1 TNFRSF21 TNFSF13 TNIP1 TOE1 TOGARAM1 TOM1 TOMM20 TOMM22 TOMM34 TOMM70 TOP2A TOP2B TOR1A TP53BP1 TP73 TPD52 TPD52L2 TPI1 TPM1 TPPP TPPP3 TPST2 TPX2 TRA2B TRAF1 TRAF3 TRAK2 TRAPPC12 TRAPPC3 TRAPPC4 TREM2 TRIAP1 TRIB1 TRIB3 TRIM2 TRIM25 TRIM27 TRIM28 TRIM33 TRIM45 TRIM46 TRIP13 TRIP6 TRMT1 TRMU TRO TRPC6 TSC22D2 TSHZ2 TSKS TSLIG3A TSNAX TSPAN14 TSPAN4 TSPAN9 TSPO TST TTC13 TTC17 TTC4 TUBA1A TUBA1B TUBB3 TUBB4A TUBB6 TUBG1 TUFT1 TUSC3 TWF2 TWSG1 TXLNA TXN2 TXNDC9 TXNRD1 TYMP TYMS TYROBP TYRP1 TZMP1 U2AF2 UAP1L1 UBA1 UBA52 UBAP2L UBB UBE2A UBE2C UBE2G1 UBE2I UBE2L6 UBE2M UBE3A UBL4A UBOX5 UBR7 UBXN6 UCHL1 UCHL5 UCK2 UCN UCP2 UFM1 UFSP2 UGCG UGDH UMPS UNC13A UNC5B UNC93B1 UPF3A UQCC1 UQCR10 UQCR11 UQCRH URB2 URM1 UROS USP1 USP10 USP22 USP27X USP34 USP48 USP7 USP8 USPL1 UTP3 UTP6 UXS1 VAPA VAPB VASH1 VAT1 VCP VCPIP1 VDAC1 VDAC2 VEGFA VGLL4 VIM VIPR2 VOPP1 VPS11 VPS45 VPS4A VPS9D1 VRK1 VSIG10 VSIG4 VSNL1 WASHC4 WBP11 WBP2 WDR1 WDR12 WDR3 WDR43 WDR6 WDR82 WDR91 WDTC1 WFDC1 WHRN WIPF2 WLS WNT6 WSB1 WWOX WWTR1 XBP1 XCL1 XPC XPO1 XPO4 XRCC5 XYLT1 YAP1 YARS1 YARS2 YIF1A YIPF4 YIPF5 YKT6 YME1L1 YPEL1 YPEL5 YRDC YTHDF2 YTHDF3 YWHAQ ZBP1 ZBTB44 ZBTB5 ZBTB6 ZC3H12A ZC3H14 ZC3H4 ZC3HAV1 ZC4H2 ZCCHC10 ZCCHC4 ZCWPW1 ZDHHC3 ZDHHC6 ZFP2 ZFP36L1 ZFP64 ZFR2 ZFX ZIC1 ZKSCAN3 ZKSCAN4 ZKSCAN8 ZMIZ2 ZMPSTE24 ZMYM1 ZMYM3 ZMYM4 ZNF106 ZNF140 ZNF154 ZNF189 ZNF207 ZNF224 ZNF225 ZNF254 ZNF273 ZNF282 ZNF3 ZNF331 ZNF34 ZNF350 ZNF394 ZNF395 ZNF426 ZNF44 ZNF440 ZNF444 ZNF451 ZNF552 ZNF557 ZNF609 ZNF614 ZNF623 ZNF654 ZNF669 ZNF688 ZNF692 ZNF706 ZNF711 ZNF74 ZNF750 ZNF75D ZNHIT1 ZPR1 ZSCAN12 ZSCAN32 ZSCAN5A ZSCAN9 ZSWIM1 ZWILCH
